Paper: PMC6385589
Source: Rummagene, which extracts columns of genes from supplementary tables. Genes are given as human symbols even where the study used another organism, and not in the table's order.

Column: v1.xml-Table_1-Gene
Genes (8): ASAH1, CD14, IL6, MMP7, S1PR1, S1PR2, S1PR3, SPTLC2
